Gene lists read by software from the paper's tables and supplementary files (Rummagene). Names were converted to human gene symbols, whatever the organism studied; row order is not kept.

Genes (5): MB, IL1RN, HBB, HBA1, HRNR
Column: 41598_2024_83878_MOESM1_ESM.pdf-13-HBA1

Paper: PMC11704255
